Paper: PMC12605257
Gene lists read by software from the paper's tables and supplementary files (Rummagene). Names were converted to human gene symbols, whatever the organism studied; row order is not kept.

Column: main.nxml-Table_1-Gene
Genes (6): RUNX2, PIEZO1, TNF, SPP1, GAPDH, IL6
